Gene lists read by software from the paper's tables and supplementary files (Rummagene). Names were converted to human gene symbols, whatever the organism studied; row order is not kept.

Genes (19): FAU, HTR1E, PSMD1, RPS13, RPS15, RPS16, RPS17, RPS18, RPS19, RPS20, RPS21, RPS23, RPS24, RPS25, RPS26, RPS27, RPS28, RPS29, RPS5
Column: es2c06211_si_002.xlsx-Company_Inventory-Site
Caption: es2c06211_si_002.xlsx

Paper: PMC9583612
